Paper: PMC7064729
Source: Rummagene, which extracts columns of genes from supplementary tables. Genes are given as human symbols even where the study used another organism, and not in the table's order.

Column: fcell-08-00081.nxml--Gene
Caption: Diagnostics, Germany, or Stratagen, United States, primer pairs used for amplification are listed in **Table 1**  Primer pairs for qRT-PCR analysis in alphabetical orderACANALPLCOL2A1COL10A1CPSF6GLI1HNRPH1IBSPIHHMEF2CRUNX2RUNX3SOX9SPP1
Genes (14): CPSF6, COL10A1, MEF2C, RUNX2, RUNX3, ALPL, SOX9, SPP1, IHH, IBSP, GLI1, HNRNPH1, COL2A1, ACAN
